Gene lists read by software from the paper's tables and supplementary files (Rummagene). Names were converted to human gene symbols, whatever the organism studied; row order is not kept.

Genes (22): ABCA8 AQP8 CCNB1 CLCA4 CSE1L FOXM1 GTF2IRD1 HSPH1 MXI1 NDRG2 NR3C2 PRDX6 RFC3 SCNN1B SGK1 SGK2 SLC12A2 SLC26A3 SOX9 STX12 TPX2 UBE2C
Column: 1755-8794-2-11.nxml--Gene_symbol
Caption: intracellular and cell surface signalling, cell cycle, replication-repair of DNA, and protein folding. (Table **3**)  List of genes selected from microarrays analysis comparing normal mucosa matched tumour colon tissue. The different expression in tumoural tissue was showedSGK1CLCA4SLC26A3/DRAAQP8SCNN1BABCA8STX12NR3C2MXI1NDRG2HPGDPRDX6SGK2FOXM1GTF2IRD1SOX9HSPH1SLC12A2TPX2UBE2CCSE1L/CASCCNB1NEBLRFC3

Genes (22): ABCA8 AQP8 CCNB1 CLCA4 FOXM1 GTF2IRD1 HPGD HSPH1 MXI1 NDRG2 NEBL NR3C2 PRDX6 RFC3 SCNN1B SGK1 SGK2 SLC12A2 SOX9 STX12 TPX2 UBE2C
Column: 1755-8794-2-11.nxml--Gene

Paper: PMC2660908
